Paper: PMC8722301
Gene lists read by software from the paper's tables and supplementary files (Rummagene). Names were converted to human gene symbols, whatever the organism studied; row order is not kept.

Column: 12917_2021_Article_3104.nxml--Antimicrobials
Caption: with a 0.22-μm membrane filter. The concentration range of antibiotics is shown in Table **3**  Distribution of MIC values of the tested antimicrobials against the 32 M. synoviae isolates0.016LSVATIFTYTILDOOTENR
Genes (5): ART4, COX5A, LIAS, OXT, TLR1
